Paper: PMC10163025
Gene lists read by software from the paper's tables and supplementary files (Rummagene). Names were converted to human gene symbols, whatever the organism studied; row order is not kept.

Column: mmc2.xlsx-iPSC_D06-PROBE; mmc2.xlsx-iPSC_D06-GENE_SYMBOL; mmc2.xlsx-D06_D13-PROBE; mmc2.xlsx-D06_D13-GENE_SYMBOL
Caption: more similar to that of human secondary yolk sac as development progressed (Figure 2K; **Table S1**)  Table S1. GSEA (human yolk sac gene set), related to Figure 2
Genes (191): A2M, ACTA2, ACTB, ACTG1, AFP, AGT, AHSG, ALB, AMBP, ANXA5, APOA1, APOA2, APOA4, APOB, APOC1, APOC3, APOE, APP, AQP1, ARF4, ATP1B1, ATP5F1B, B2M, BGN, CALR, CALU, CCN2, CD63, COL1A1, COL1A2, COL3A1, COL4A1, COL4A2, COL5A1, COL5A2, COL6A1, COL6A2, COL6A3, CTSB, DCN, DLK1, EEF1A1, EEF2, EIF1, ENO1, FABP1, FGA, FGB, FGG, FN1, FRZB, FSTL1, FTH1, FTL, GAPDH, GJA1, GPC3, GSTP1, H1-0, HBA1, HBA2, HBE1, HBG1, HBG2, HBZ, HNRNPA2B1, HPX, HSP90AA1, HSP90AB1, HSP90B1, HSPA5, HSPA8, IFITM3, IGF2, IGFBP3, IGFBP4, IGFBP7, ITGB1, ITIH2, ITM2B, KRT18, LAPTM4A, LDHA, LGALS1, LOX, LUM, MAGED2, MARCKS, MCL1, MEST, MMP14, MT-ATP6, MT-ATP8, MT-CO1, MT-CO2, MT-CO3, MT-CYB, MT-ND1, MT-ND2, MT-ND3, MT-ND4, MT-ND4L, MT-ND5, MT1E, MT1G, MT1H, MT2A, MYL12B, MYL6, MYL9, NDUFS5, NPM1, ODC1, OST4, OSTC, P4HB, PABPC1, PEBP1, PEG10, PFN1, PLTP, PPIB, PRDX1, PRDX5, PRDX6, PSAP, PTMA, RBP4, RHOA, RPL10, RPL10A, RPL11, RPL12, RPL13A, RPL14, RPL19, RPL24, RPL27, RPL3, RPL30, RPL36AL, RPL39, RPL41, RPL5, RPL7, RPL7A, RPL8, RPL9, RPLP0, RPLP1, RPLP2, RPS11, RPS12, RPS14, RPS18, RPS24, RPS25, RPS27, RPS4X, RPS6, RPS8, S100A10, S100A11, SAT1, SDC4, SELENOP, SERPINA1, SERPINA6, SERPINA7, SERPINE2, SERPINH1, SLC25A6, SLC2A1, SPARC, SPINK1, SPP1, TF, TGFBI, TIMP1, TIMP3, TMSB10, TMSB4X, TPT1, TTR, TUBB, UBB, UBC, VIM, VTN, YBX1, ZFP36

Column: mmc4.xlsx-SLC-gene
Caption: previously described marker genes (Figures 3B, S5B, S5C, S5E, and S6A–S6C; Tables S2 and **S3**)  Table S3. Top 50 expressed genes in day 13 cell clusters related to Figure 4
Genes (48): AGTR1, ANXA8, ANXA8L1, AQP1, ARHGAP24, BCO2, BNIP3, CD44, CDH1, CDKN1C, CLDN15, CTSH, EFHD1, EZR, FIBIN, GNB3, HSBP1L1, KIF21A, KRT24, MCOLN3, MITF, MLN, MOSPD1, MYL4, NHERF1, NPY, PFKP, PMEL, PODXL, PRPH, PTGDS, PXK, RSRP1, SERPINB9, SERPINE3, SLC16A3, SLC2A1, SLC34A2, SLC39A4, SLC40A1, SLC5A12, SLC7A2, SLC7A7, SLC7A8, SLPI, SOSTDC1, SPTBN2, STX18

Column: mmc4.xlsx-ST1-gene
Caption: previously described marker genes (Figures 3B, S5B, S5C, S5E, and S6A–S6C; Tables S2 and **S3**)  Table S3. Top 50 expressed genes in day 13 cell clusters related to Figure 4
Genes (50): AMIGO2, CAVIN3, CCND2, CHN1, CLU, COL15A1, COL1A1, COL21A1, COL3A1, COPZ2, CRABP1, CSRP2, DCN, DKK1, DSC3, EFNB2, EGFL6, FILIP1L, FMO1, FMOD, FST, HAND2, IDH1, LMCD1, LMO3, LUM, MATN2, MGP, MME, NPNT, OLFML3, PAPPA, PDPN, PLAC9, PLPP3, PLTP, PRSS35, RGS4, RSPO2, SELENOM, SEMA3E, SLIT2, SLN, SPARC, SST, SYT10, TAC3, THBD, TNNT1, WNT2

Column: mmc4.xlsx-ML-gene
Caption: previously described marker genes (Figures 3B, S5B, S5C, S5E, and S6A–S6C; Tables S2 and **S3**)  Table S3. Top 50 expressed genes in day 13 cell clusters related to Figure 4
Genes (50): AIF1, ARHGDIB, AZU1, C1QA, C1QC, CCL3, CD36, CD74, CORO1A, COTL1, CSF1R, CSTA, CTSS, CYBB, DEFA4, FCER1G, FCN1, FGL2, GMFG, HLA-DRA, IL1B, ITGB2, LAPTM5, LCP1, LGALS1, LST1, LYZ, MNDA, MPO, MRC1, MS4A3, MS4A6A, NKG7, PLAC8, PRTN3, PTPRC, PYCARD, RETN, RNASE2, S100A12, S100A4, S100A8, S100A9, SAMHD1, SAT1, SPI1, SPP1, SRGN, TSPO, TYROBP

Column: mmc4.xlsx-MS3-gene
Caption: previously described marker genes (Figures 3B, S5B, S5C, S5E, and S6A–S6C; Tables S2 and **S3**)  Table S3. Top 50 expressed genes in day 13 cell clusters related to Figure 4
Genes (49): ADAM12, AKAP12, ANGPTL6, C11orf96, C1orf21, CCDC68, CCDC80, CDH11, COL1A2, COL6A3, COLEC10, COLEC11, CRABP2, CXCL12, CXCL14, EPHA7, EPS8, FREM1, GPC6, HAS2, IGDCC3, IGFBP3, IGFBP7, ITGA8, LDB2, LUM, MEST, MMP2, MYO6, NID1, NID2, PDGFRA, PLAT, POSTN, PPP3CA, PRICKLE1, PTGIR, RBP1, SDC2, SPON2, TEK, TGFBI, THY1, TMEM119, TNNI1, TSLP, WFDC1, WNT5A, ZEB2

Column: mmc4.xlsx-TB-gene
Caption: previously described marker genes (Figures 3B, S5B, S5C, S5E, and S6A–S6C; Tables S2 and **S3**)  Table S3. Top 50 expressed genes in day 13 cell clusters related to Figure 4
Genes (50): ADAMTS18, ANKRD1, ANXA3, ARL4C, ATP2B1, CCN1, CLDN4, CLDN6, CLDN7, COL12A1, COL2A1, CTSV, DLX5, EPAS1, EPCAM, GABRP, GATA3, HMGA2, ID1, IGFBP2, IGFBP7, KCNMA1, KRT7, L1TD1, LGALS3, LYPD6B, MTUS2, NDNF, NR2F2, PAPPA2, PFN2, PRSS23, PRTG, PTN, RND3, S100A11, SINHCAF, SLC16A10, SLC2A3, SLC38A1, TCIM, TFAP2A, TFAP2B, TINAGL1, TMEM54, TNC, TPM1, VTCN1, WFDC2, WNT6

Column: mmc4.xlsx-ST2-gene
Caption: previously described marker genes (Figures 3B, S5B, S5C, S5E, and S6A–S6C; Tables S2 and **S3**)  Table S3. Top 50 expressed genes in day 13 cell clusters related to Figure 4
Genes (48): ACTC1, ATP7B, BAG2, BMP5, C2orf72, CCDC184, CEP126, CHN1, CHST2, CNTN5, COL21A1, CSRP2, CTSL, EBPL, EDIL3, EGFL6, EIF3H, FGF7, GABRG3, GJA1, HOXA10, HOXA11, ITGA6, LBH, LDOC1, LIFR, MAP1B, MGP, MME, MSRB3, NPW, NRP2, NTM, PARM1, PITX1, RAMP1, RELN, RGCC, RGS4, RSPO2, SMOC2, SOX6, STMN2, SUCLG1, SYT10, TLN2, TMEM200A, TMEM98

Column: mmc4.xlsx-MS2-gene
Caption: previously described marker genes (Figures 3B, S5B, S5C, S5E, and S6A–S6C; Tables S2 and **S3**)  Table S3. Top 50 expressed genes in day 13 cell clusters related to Figure 4
Genes (50): ADAMTS1, APCDD1, BGN, C11orf96, C1QTNF3, CCDC68, CDC42EP5, COL14A1, COL1A1, COL1A2, COL3A1, COL4A1, COL4A2, COL5A2, COL6A1, COL6A2, COL6A3, COLEC11, CTHRC1, CXCL14, DES, DIO3, DLK1, DSEL, FN1, GPC6, HAPLN1, HES4, HTRA3, IGFBP3, ITGA1, KISS1, MFAP4, MGP, NID1, NTRK2, PCDH18, PCOLCE, PDGFRA, PEG10, POSTN, REN, RSPO3, S1PR3, SELENOM, TFPI, TFPI2, TIMP1, VCAN, ZEB2

Column: mmc4.xlsx-YE-gene
Caption: previously described marker genes (Figures 3B, S5B, S5C, S5E, and S6A–S6C; Tables S2 and **S3**)  Table S3. Top 50 expressed genes in day 13 cell clusters related to Figure 4
Genes (50): AFP, AGT, AHSG, AK4, ALB, AMBP, AMN, APOA1, APOA2, APOA4, APOB, APOC1, APOC3, APOM, AQP3, BEX1, C20orf204, CA4, CDH2, COL2A1, EPCAM, F2, FABP1, FGA, FGB, FGG, FKBP11, G0S2, GPC3, GSTA1, GSTA2, HMGCS2, HPX, IGFBP6, LGALS2, LGALS3, MEP1A, MTTP, RBP4, REEP6, S100A14, S100A16, SERPINA1, SLC39A5, SMLR1, SPINK1, TF, TTR, UPK3A, VTN

Column: mmc4.xlsx-MS1-gene
Caption: previously described marker genes (Figures 3B, S5B, S5C, S5E, and S6A–S6C; Tables S2 and **S3**)  Table S3. Top 50 expressed genes in day 13 cell clusters related to Figure 4
Genes (50): ARL6IP1, ASPM, AURKB, BIRC5, CCNA2, CCNB1, CCNB2, CDC20, CDCA3, CDK1, CDKN3, CENPE, CENPF, CENPK, CENPW, CKS1B, CKS2, DEPDC1, DLGAP5, GTSE1, H2AX, H2AZ1, H4C3, HMGB1, HMGB2, HMMR, KIF20B, KIF23, KPNA2, MAD2L1, MKI67, NUF2, NUSAP1, PBK, PCLAF, PTTG1, RAD51AP1, SGO1, SGO2, SMC4, TMSB15A, TOP2A, TPX2, TUBA1B, TUBA1C, TUBB4B, TYMS, UBE2C, UBE2S, UBE2T

Column: mmc4.xlsx-HPC-gene
Caption: previously described marker genes (Figures 3B, S5B, S5C, S5E, and S6A–S6C; Tables S2 and **S3**)  Table S3. Top 50 expressed genes in day 13 cell clusters related to Figure 4
Genes (50): AIF1, AKAP19, ANGPT1, ARHGDIB, CAVIN2, CD84, CDKN2D, CLEC1B, CMTM5, DGKI, F2R, FERMT3, FYB1, GATA1, GATA2, GMFG, GP1BA, GP9, HBD, HBG2, HCST, ITGA2B, LAT, LGALSL, LYL1, MAX, MEF2C, MMRN1, MPIG6B, MYLK, NAA38, NRGN, PF4, PLEK, PPBP, PRKAR2B, PTGS1, RAB27B, RAP1B, RGS10, RGS18, RHAG, SELP, SNCA, SPN, TGFB1, THBS1, TIMP3, TUBA4A, TUBB1

Column: mmc4.xlsx-EC-gene
Caption: previously described marker genes (Figures 3B, S5B, S5C, S5E, and S6A–S6C; Tables S2 and **S3**)  Table S3. Top 50 expressed genes in day 13 cell clusters related to Figure 4
Genes (50): ADGRL4, ARGLU1, CALCRL, CAV1, CD34, CD93, CDH5, CLDN5, CLEC14A, CRHBP, CXCR4, ECSCR, EGFL7, ESAM, F2R, FLT1, GJA4, GJA5, GNG11, HPGD, HSPG2, ICAM2, IGFBP2, IGFBP4, IL32, KDR, LDB2, MECOM, MEF2C, MMRN1, MMRN2, NOTCH4, NPR3, NRP1, PECAM1, PLVAP, PLXND1, PRCP, PRND, RAMP2, RAPGEF5, RNASE1, S100A16, SOX18, SOX7, SPTBN1, TFPI, TIE1, TM4SF18, VAMP5

Column: mmc4.xlsx-ER-gene
Caption: previously described marker genes (Figures 3B, S5B, S5C, S5E, and S6A–S6C; Tables S2 and **S3**)  Table S3. Top 50 expressed genes in day 13 cell clusters related to Figure 4
Genes (48): AHSP, ALAS2, ANK1, BLVRB, CPOX, DHFR, FECH, GATA1, GYPA, GYPB, GYPC, GYPE, HBA1, HBA2, HBE1, HBG1, HBG2, HBQ1, HBZ, HEMGN, HMBS, ICAM4, KLF1, LMO2, LXN, LYL1, MIMS2, MYC, MYL4, NARF, NFE2, PCLAF, PKLR, PRDX2, RGS10, RHAG, SELENBP1, SLC25A37, SLC39A8, SLC4A1, SMIM1, TAL1, TFRC, TLCD4, TMEM14C, UBAC1, UROD, UROS

Column: mmc5.xlsx-hem_top50_markers-gene
Caption: We performed a sub-cluster analysis, which recovered seven hematopoietic subsets (Figure 4D; **Table S4**)  Table S4. Top 50 expressed genes in hematopoietic sub-clusters, related to Figure 4
Genes (338): A2M, ACTN1, ADAP2, AGR2, AHNAK, AHSP, AKAP12, AKAP19, ALAD, ALAS2, ANGPT1, ANK1, ANXA1, ANXA2, AP1S2, APOC1, APOE, AQP1, ASGR2, ATF3, ATP1B1, ATP8B4, AZU1, B4GALT5, BAALC, BASP1, BLVRB, BNIP3, BPI, BTG1, C19orf38, C1QA, C1QB, C1QC, C1QTNF4, C1orf162, CALR, CAPG, CAVIN2, CCL2, CCL3, CCL3L1, CCL4, CCL4L2, CD14, CD163, CD24, CD34, CD36, CD3D, CD47, CD52, CD7, CD74, CD9, CDA, CDC42EP3, CDCA7, CDK6, CDKN1C, CDKN2D, CEBPE, CENPV, CES1, CKAP4, CLEC11A, CLEC12A, CLEC1B, CMTM5, CNIH4, COBLL1, COL1A1, COL1A2, COL3A1, COL5A1, COL6A1, COL6A2, COLEC12, CPOX, CSF1R, CSF3R, CSRP2, CST7, CSTA, CTSB, CTSG, CTSL, CTSS, CYTL1, DAAM1, DAB2, DCN, DDIT4, DEFA3, DEFA4, DGKI, DLK1, DNMT3B, DSP, EDIL3, EGFL6, EGFL7, ELANE, EMB, ERLIN1, EZR, F2R, FBLN1, FCN1, FECH, FERMT3, FGL2, FGR, FKBP4, FRZB, FTL, FUT4, GADD45A, GADD45B, GATA1, GATA2, GCSH, GDF15, GIMAP4, GLIPR2, GNG11, GNL3, GP1BA, GP9, GPR160, GPR183, GPR34, GULP1, GYPA, GYPB, GYPC, GYPE, HAND1, HAVCR2, HBA1, HBA2, HBD, HBE1, HBG1, HBG2, HBQ1, HBZ, HEMGN, HIPK2, HLA-B, HLA-DRA, HMBS, HMOX1, HOPX, HP, HPGDS, HSPD1, ICAM4, IGF1, IGFBP2, IGFBP7, ITGA2B, ITGA4, ITM2A, KBTBD11, KCNH2, KIT, KLF1, KRT18, KRT19, KRT8, LAT, LGALS1, LGALSL, LGMN, LIFR, LIMS1, LIN7A, LRRK2, LSP1, LTBP1, LUM, LXN, LYST, LYZ, MAF, MAPK14, MARCKSL1, MATK, MAX, MCEMP1, MDK, MEGF9, MEST, METRN, MIMS2, MLC1, MMRN1, MNDA, MPIG6B, MPO, MRC1, MRPS26, MS4A3, MS4A4A, MS4A6A, MS4A7, MTURN, MYB, MYC, MYCN, MYH10, MYL4, MYLK, MYRF, NARF, NCF1, NCF2, NEXN, NHERF1, NME1, NPM1, NPNT, NPW, NRGN, NRP1, NTHL1, NUCB2, NUCLEOLIN, NUP214, ORM1, P4HB, PADI4, PARM1, PBX1, PDK4, PDLIM1, PDPN, PF4, PITX1, PITX2, PKLR, PLA2G7, PLAC8, PLBD1, PLEK, PLPPR3, PNP, PODXL, POSTN, PPA1, PPBP, PRDX2, PRKAR2B, PRSS57, PRTN3, PRXL2A, RAB27B, RAP1B, RCN1, RETN, RGCC, RGL4, RGS1, RGS18, RHAG, RNASE1, RNASE2, RNASE3, RPL22L1, S100A10, S100A12, S100A4, S100A6, S100A8, S100A9, S100B, S100P, SAMHD1, SAT1, SELENBP1, SELENOP, SELL, SELP, SERPINB1, SERPINB10, SH3BP5, SLC11A1, SLC25A37, SLC25A39, SLC2A1, SLC39A8, SLC40A1, SLC4A1, SLC5A12, SLCO2B1, SLIT3, SMIM1, SMIM24, SMYD3, SNCA, SOX4, SPARC, SPINK2, SPP1, SRGN, SRM, STAB1, STMN2, STOM, STRADB, SYT10, TAC3, TCF4, TENT5A, TFRC, TGFBR3, THBS1, TIMP3, TLCD4, TMEM14C, TMEM40, TMEM88, TMEM98, TMIGD3, TREM2, TRH, TSC22D1, TSPO, TSPOAP1, TUBA4A, TUBB1, UROS, VAMP5, VCAN, VIM, VSIG4, ZFP36L1

Column: mmc3.xlsx-MP3-gene
Caption: using expression of previously described marker genes (Figures 3B, S5B, S5C, S5E, and S6A–S6C; **Tables S2**)  Table S2. Top 50 expressed genes in day 6 cell clusters, related to Figure 3
Genes (47): ADAMTS1, ALCAM, BAMBI, CCDC80, CDC42EP5, CDH11, CEP126, CNTFR, COL3A1, COL4A1, COL4A2, COL5A2, COL6A1, COL6A2, COL6A3, CTHRC1, DES, DLK1, DOK5, EGFLAM, EMILIN1, ENTPD3, FGF7, HAND2, HGF, HOXA13, IGFBP3, KISS1, LGALS1, MAP1B, MFAP4, NPY, NTRK2, OAF, PCOLCE, PLOD2, PMP22, PRRX1, REN, S1PR3, SST, TIMP3, TMSB4X, TWIST1, VCAN, VEGFC, ZEB2

Column: mmc3.xlsx-MP1-gene
Caption: using expression of previously described marker genes (Figures 3B, S5B, S5C, S5E, and S6A–S6C; **Tables S2**)  Table S2. Top 50 expressed genes in day 6 cell clusters, related to Figure 3
Genes (50): ALOX15, AMIGO2, ARG2, ATP7B, BAG2, CAVIN3, CHN1, CLU, COBLL1, COL1A1, COL1A2, COL21A1, COL3A1, COL5A1, CSRP2, DCN, DSC3, DUSP23, FST, IDH1, IL6ST, LMCD1, LMO3, LUM, MFAP4, MGP, NID2, NTM, PAPPA, PAPSS1, PDPN, PITX1, PKIA, PLTP, POSTN, RAMP1, RGS4, RSPO2, SLC40A1, SLIT2, SLN, SNAI2, SOX6, SPARC, SPON1, SYT10, THBD, TNNI1, TNNT2, UBE2E3

Column: mmc3.xlsx-MP2-gene
Caption: using expression of previously described marker genes (Figures 3B, S5B, S5C, S5E, and S6A–S6C; **Tables S2**)  Table S2. Top 50 expressed genes in day 6 cell clusters, related to Figure 3
Genes (47): ACTC1, AKAP12, ALDH2, ALOX15, AQP1, BST2, CCN4, CDKN1C, CLMP, COL13A1, COL1A2, CPED1, CYP26A1, EPHA7, FIBIN, FOXF1, FRZB, GALNT10, IFIT1, JDP2, LEPR, MAF, MCOLN3, MITF, MXRA7, MYL4, NHERF1, NME4, PDCD4, PHGDH, PODXL, POSTN, PTCH1, PXK, RBP1, RGS16, SDC2, SEMA3A, SERPINB9, SLC16A3, SLC2A1, SLC39A4, SLC5A12, SORD, STX18, TGFBR3, TMEM88

Column: mmc3.xlsx-TB-gene
Caption: using expression of previously described marker genes (Figures 3B, S5B, S5C, S5E, and S6A–S6C; **Tables S2**)  Table S2. Top 50 expressed genes in day 6 cell clusters, related to Figure 3
Genes (50): ABCG2, ANXA3, ARL4C, CCDC3, CD9, CDH1, CLDN4, CLDN6, CTSV, CXCL12, CXCL14, DBI, DLX5, DSP, EPAS1, FABP7, FGFBP1, FUT8, GABRP, GAS1, GATA3, ID1, IGFBP7, KRT23, KRT7, L1TD1, LYPD6B, MACIR, MSX2, PAPPA2, PLA2G2A, PRSS12, PRSS23, PTN, SESN3, SLC38A1, STOM, TAC3, TFAP2A, TFAP2B, TFAP2C, TINAGL1, TMEM54, TRIML2, TSTD1, TUBB2B, VTCN1, WFDC2, WLS, WNT6

Column: mmc3.xlsx-YE-gene
Caption: using expression of previously described marker genes (Figures 3B, S5B, S5C, S5E, and S6A–S6C; **Tables S2**)  Table S2. Top 50 expressed genes in day 6 cell clusters, related to Figure 3
Genes (47): AFP, AK4, ALDH1A1, AMN, APELA, APOA1, APOA2, APOB, APOC1, APOE, APOM, BEX5, CA4, CDH2, CKB, CST1, DPP4, DPYS, EPCAM, F10, FABP1, FGA, FGB, FGFR4, FN1, FOXA2, GSTA2, HMGCS2, HNF4A, IGFBP6, IHH, LGALS2, MGST2, MTTP, ODC1, PRR13, RBP4, RSPO3, S100A14, S100A16, SERPINE2, SHH, SMLR1, STEAP1, TTR, VCAN, VTN

Column: mmc3.xlsx-MP4-gene
Caption: using expression of previously described marker genes (Figures 3B, S5B, S5C, S5E, and S6A–S6C; **Tables S2**)  Table S2. Top 50 expressed genes in day 6 cell clusters, related to Figure 3
Genes (49): ASPM, AURKB, BIRC5, CCNA2, CCNB1, CCNB2, CDC20, CDK1, CDKN3, CENPE, CENPF, CENPV, CENPW, CKS1B, CKS2, CLSPN, DEPDC1, DLGAP5, DUT, GTSE1, H2AZ1, H4C3, HMGB2, HMMR, KIF20B, KPNA2, LIX1, MAD2L1, MKI67, NASP, NDC80, NPY, NUF2, NUSAP1, PBK, PCLAF, PRRX1, PTTG1, RRM2, SMC4, TMSB15A, TOP2A, TPX2, TUBA1B, TYMS, UBE2C, UBE2S, UBE2T, ZWINT

Column: mmc3.xlsx-HE-gene
Caption: using expression of previously described marker genes (Figures 3B, S5B, S5C, S5E, and S6A–S6C; **Tables S2**)  Table S2. Top 50 expressed genes in day 6 cell clusters, related to Figure 3
Genes (50): ADGRL4, CALCRL, CAV1, CCDC85B, CD34, CDH5, CLDN5, CRHBP, ECSCR, EGFL7, ESAM, ETS1, F2R, F2RL2, FCN3, FLI1, FLT1, GAP43, GJA4, GMFG, GNG11, HOPX, ICAM2, IFI16, IGFBP2, IGFBP4, JAM3, KDR, LIMCH1, LMO2, MEF2C, MMRN2, NOTCH4, PECAM1, PLVAP, PLXND1, PRCP, RAMP2, RASGRP3, RASIP1, RNASE1, S100A4, SOX17, SOX7, SPTBN1, TFPI, THY1, TIE1, TM4SF18, VAMP5
